Gene lists read by software from the paper's tables and supplementary files (Rummagene). Names were converted to human gene symbols, whatever the organism studied; row order is not kept.

Genes (13): COL4A3 CTNNB1 ELMO2 FAF1 FAIM FOXL2 GRIK2 JUN MCF2 PPP3R1 PSEN1 SIRT1 TNFSF13
Column: 12918_2019_Article_700.nxml--Apoptosis
Caption: information of target genes, we downloaded the open data from miRTarbase [53] and miRecords [5**4**]  List of validated cancer hallmark-based signatures and their genesADRA2BCDK17DAPK1EGFRLPAR2NPR1PIK3CBPIK3R1PRKCAPSEN1PSKH1PTPN11SRCSTK38LTNFSF13

Genes (11): CCNE1 CUL3 EGFR NPAT PCNP RASSF4 RBBP4 SKP1 TNFSF13 TUBB1 ZMYND11
Column: 12918_2019_Article_700.nxml--Cell_Cycle

Genes (18): ATM CIAPIN1 ELMO2 FAIM FOXL2 GRIK2 JUN KCNC3 MAP3K11 MCF2 MYC PAX3 PKM PPP3R1 PSEN1 TGM2 XIAP ZMAT3
Column: 12918_2019_Article_700.nxml--Cell_Death

Genes (16): ASTN1 B4GALT1 HMGCR PAFAH1B1 PEX5 RPS6KB1 SCARB1 SCYL3 SHH SIRT1 SMCP SMO TGFBR1 TNFSF13 VAV3 YWHAE
Column: 12918_2019_Article_700.nxml--Cell_Motility

Genes (11): ANKRD17 APTX ATXN3 DCLRE1C DDB2 EYA4 RAD23B SFPQ TNFSF13 UPF1 XPC
Column: 12918_2019_Article_700.nxml--DNA_Repair

Genes (7): CPLX2 CRISP3 FCGRT IL2 PSEN1 TNFSF13 VTCN1
Column: 12918_2019_Article_700.nxml--Immune_Response

Genes (15): BCKDK CAMK4 ERC1 LMTK2 MAPK7 RPS6KB1 SCYL3 SMAD7 TGFB2 TNFSF13 TNIK TOP1 TRIM24 TWF1 TYRO3
Column: 12918_2019_Article_700.nxml--Phosphorylation_1

Genes (15): ADRA2B CDK17 DAPK1 EGFR LPAR2 NPR1 PIK3CB PIK3R1 PRKCA PSEN1 PSKH1 PTPN11 SRC STK38L TNFSF13
Column: 12918_2019_Article_700.nxml--Phosphorylation_2

Paper: PMC6425656
